Paper: PMC6063933
Gene lists read by software from the paper's tables and supplementary files (Rummagene). Names were converted to human gene symbols, whatever the organism studied; row order is not kept.

Column: 41598_2018_29477_MOESM2_ESM.xlsx-Supplementary_Table_5-ID_1; 41598_2018_29477_MOESM2_ESM.xlsx-Supplementary_Table_5-Symbol_1
Caption: PCR assays to measure transcripts of stemness markers (Fig. 4, Supplementary Tables S2 and **S3**)  Dataset 2
Genes (19): NUCLEOLIN, VIM, AR, DCX, CDKN1A, HMGA1, SPI1, EGFR, KMT2A, MYB, WNT3A, RUNX2, WNT5A, CCN2, BCL2, MET, TP53, SMAD4, ANPEP

Column: 41598_2018_29477_MOESM2_ESM.xlsx-Supplementary_Table_7-gene_short_name
Caption: PCR assays to measure transcripts of stemness markers (Fig. 4, Supplementary Tables S2 and **S3**)  Dataset 2
Genes (27): CD36, ITGB1, ALCAM, ITGAM, CD59, ANPEP, NT5E, VCAM1, NGFR, THY1, CD55, ITGA5, CD34, PECAM1, ITGA4, CD9, ITGA6, PDGFRB, DPP4, ENG, PODXL, CD19, MME, ICAM1, GYPA, PTPRC, CD44

Column: 41598_2018_29477_MOESM2_ESM.xlsx-Supplementary_Table_8-Unnamed_0
Caption: PCR assays to measure transcripts of stemness markers (Fig. 4, Supplementary Tables S2 and **S3**)  Dataset 2
Genes (415): RETREG1, SMOC2, PDK4, SCARF2, FABP3, TRAK2, DHRS13, ITGA5, SUN1, PLOD2, PLEKHG1, CLU, TINAGL1, STC2, SEL1L3, PLXNC1, OLFML1, APOB, SLC2A1, CGNL1, LMO7, CCN5, RIPOR3, HR, PAPPA2, HSPB7, ARSI, PRRG3, SBSN, F10, PTGER4, PDLIM7, FGF2, AP2S1, FLNB, BMPER, C11orf24, DCHS1, COTL1, KIAA1755, GAS1, ADAMTS2, RGMA, IL17RD, MYO1D, ID2, IL6, EFHD1, VEGFA, ODC1, CXCL12, UCHL1, CNIH3, LIF, HIF1A, PODXL, SGIP1, PLXND1, SLC25A29, GPNMB, ID1, MYL6, RCN3, H1-5, TRIL, PTPRU, DACT1, CHRD, P4HA3, HMOX1, ANKRD33B, PDIA6, P2RY6, TPX2, IRAG1, PSAT1, SLC7A2, RFLNB, ARRB1, MATN2, ID3, PCDH7, SERPINE1, CTSH, PFKP, TSHZ2, AHNAK2, ST8SIA1, H3C3, MAGI1, PTGIR, PGK1, PRSS23, SETDB2, PRPS1, PKD1L2, NDRG4, BCL2, JUP, HTRA3, CLIC3, ACTN4, CREB5, TMT1A, TAGLN, AGTR1, GPC3, MT2A, DENND2A, SORBS2, C11orf96, IL13RA2, OLFML2A, PAICS, MXRA5, ADRA2C, PCSK9, HSPB6, CTSK, PPM1L, LIPG, HSP90B1, FAM180A, THY1, PAMR1, SLC7A5, KCTD15, VWCE, CDC20, ZNF281, DRP2, WNT5A, PRRX2, PCDH15, PCSK7, ANXA2, CCNB1, LDAF1, GADD45B, NMB, MCF2L, VASP, PRXL2A, PCDH9, ABCA3, MICAL2, RSAD2, ABCA1, CSRP1, GNPTAB, SEC61G, MYL9, MTCL1, SFRP1, KLF4, COL6A6, PLXDC2, SLC25A23, KRT7, VIT, ITPKB, HIP1R, SCUBE3, G0S2, SLC38A5, NPTX1, FAM107B, CTSF, KAZN, CAMK2N1, TNC, HAS2, EIF5A, HGF, HYOU1, CERCAM, TPI1, ANKRD10, PRDX4, TRNP1, WARS1, PDGFRL, DHRS3, BMP2, NYNRIN, LYST, MFAP4, FAM216B, SGCG, CCBE1, THBD, PPP1R3C, ENO1, LOXL2, MMP11, CLCN4, FMNL2, HUNK, DPP4, IGFBP3, MET, LTBP4, CTPS1, TCN2, CRISPLD2, NOX1, C1orf198, ABCC3, NR0B1, FLNC, GGT5, LDHA, PPIB, TPM2, TGFB2, ELL2, STARD9, CEMIP, MX1, COL15A1, MBP, SLC7A1, PFN1, CYRIA, SEMA7A, TK1, C1QTNF1, COL5A1, ZNF704, NEDD4L, PLOD1, PLXDC1, P4HA1, MYLK, ELMO1, SPATA13, DNAJB11, SERPINH1, EDARADD, SLITRK4, MT1E, KLHDC8B, SNAI2, TMEM35A, NID2, COL11A1, RHOC, QPRT, GALNT15, CDC42EP3, ACTA2, S100A9, P4HA2, RNF144A, RCAN1, RTN4RL2, LRRN4CL, PPP1R14B, EGR3, CNN1, FAM110B, ABCG1, TBC1D2B, OLFM2, RGS17, BTG2, LRRC2, SNCAIP, C1QTNF7, ACE, MYDGF, ZNF106, CH25H, LRRC15, H3C2, MYBL2, MTHFD2, JPT1, THRB, SQOR, MITF, SREBF1, SYT7, NEK7, MYL12A, TGFBR3, MYLIP, HMGA1, CCDC85A, EEA1, GALNT16, PTX3, ELN, VLDLR, GREM2, RRM2, TRIB1, SHC2, CHAC1, TNFRSF12A, TPD52L1, SLC43A3, ABI3BP, CDC42EP1, PLA2R1, SH2D4A, HEG1, S100A11, ACAN, SCRG1, ABCA9, ATP10A, DUSP6, GPC4, GREM1, HSPB1, UNC5B, EIF4EBP1, CBX7, RIN2, ITGA8, ALDH1B1, GOT1, ABLIM1, MDK, KDM7A, TPM1, COLEC12, CDKN1C, PLEKHH2, ARPC5, CYP27A1, SRM, PLOD3, NQO1, CD24, MIF, MN1, ALDH1L2, KLF9, CRLF1, SOX4, HSD3B7, TSEN15, DDIT4, NEURL3, ADAM33, CLSPN, CFL1, CELF2, GFRA1, SNAI1, APOD, LSAMP, CHI3L2, FMO1, F13A1, SIPA1L2, RAB11FIP4, RAB3B, GYS1, SLC8A1, DDAH1, PRELP, SLC16A3, TP53INP1, IQCN, PDPN, CRIM1, H1-0, LAMA1, KIF13B, ST3GAL5, HOXC8, FSTL3, TGM2, TNFRSF14, F3, HS6ST1, GEM, AMOT, PDLIM4, LPIN1, ADAM19, IARS1, PYCR1, MARCHF4, PKIG, TRIB3, CRYAB, EGR2, CD34, CD9, SLC40A1, IRS2, CKAP4, ADAMTS15, RPN2, NFASC, ATOH8, EPDR1, ZNF589, WNK4, ZCCHC14, CHRDL1, ENG, NRP1, OXTR, CILP, SLC1A5, CD14, CYFIP2, SALL2, ASNS, PVR
